Paper: PMC11131000
Gene lists read by software from the paper's tables and supplementary files (Rummagene). Names were converted to human gene symbols, whatever the organism studied; row order is not kept.

Column: mmc1.docx-0-Genes
Genes (6): KLF5, BNIP3, RUNX2, PINK1, BGLAP, SP7
